Gene lists read by software from the paper's tables and supplementary files (Rummagene). Names were converted to human gene symbols, whatever the organism studied; row order is not kept.

Genes (32): KITLG, TLR2, PIBF1, MBP, IL5, NCOA4, IL2, NAMPT, TNFRSF4, IL13, TMPO, TNF, IFNA1, IFNB1, CSF2, IL1B, IL18, IL1A, IL3, TLR4, IFNG, CXCL8, IL2RA, GAA, STAT3, MIF, ANPEP, IL10, CCL5, IL6, IL4, HLA-G
Column: 12672_2025_4000_MOESM1_ESM.docx-0-IRGs

Genes (32): IL2RB, CCL2, ICAM1, IL12B, MC5R, IL1RAPL2, GDNF, TGFB1, CD69, BMP6, TACR1, CSF3, IL11, STAT1, PDCD1, FAS, CCR7, SEMA4A, FASLG, PRL, CIITA, CD40LG, PTGS2, LGALS9, AUH, CCR5, CASP1, NFKB1, SPHK2, VDR, IFNA2, IL1R1
Column: 12672_2025_4000_MOESM1_ESM.docx-0-IRGs_1

Genes (32): SOD1, SDCBP, VIP, CD80, DPP4, EPO, S1PR1, ABCB1, MPO, IL18R1, CNR2, MPZ, CXCL10, LGALS3, TPO, HLA-E, EIF2AK2, CXCR2, LGALS1, CD40, CD83, CXCR4, MAPK14, CAT, CD86, RHOD, TPMT, PPARG, IL15, IL17A, CXCL2, IL12A
Column: 12672_2025_4000_MOESM1_ESM.docx-0-IRGs_2

Genes (31): CXCL12, IDO1, ITGB2, IL6R, AFP, NR3C1, CD14, KCNA3, MYD88, CD8A, HSPE1, TNFRSF1A, RELA, CTLA4, MAPK1, SH2D1A, INS, APOE, IL1RN, SELE, CD4, CSF1, CCL4, CD209, CRP, HSPD1, GPT, DHODH, LTA, NOS2, HMGCR
Column: 12672_2025_4000_MOESM1_ESM.docx-0-IRGs_3

Genes (31): CCL11, GSR, GZMB, TSPO, TIMP1, TNFSF10, CYP2C8, AHR, HGF, TLR3, LBR, CD79A, CPQ, TNFSF11, MOG, MRPL28, B2M, SIGLEC9, TNFSF9, TNC, CRBN, ODC1, EZR, OPRD1, CD58, NOD2, BCL2, S1PR4, CYP3A4, IRF1, TGFB2
Column: 12672_2025_4000_MOESM1_ESM.docx-0-IRGs_4

Paper: PMC12748343
